Paper: PMC11564116 (part 2 of 2)
Source: Rummagene, which extracts columns of genes from supplementary tables. Genes are given as human symbols even where the study used another organism, and not in the table's order.

Column: 41591_2024_3146_MOESM5_ESM.xlsx-Lesion_core_cluster_genes-gene
Genes (1153): PDPN, TIMP1, IL2RB, IFI6, CERK, CAPG, FMNL1, TIMP3, RGS14, CD79A, SLC7A11, FCER1G, ENG, TTC14, FCGR1A, GBP1, FLG, ADNP, CP, ID3, XCR1, IFITM1, CRISPLD2, SDC1, MAP4K1, SLC44A2, HEXB, SNRK, PLA2G7, TSPAN3, MLLT6, TRAF1, ATM, COL18A1, PLAUR, AKNA, NCOR1, RAB5IF, CXCL12, IL4I1, RBM6, CDC25B, VEGFA, PHF1, ALOX5, ACKR3, NUCLEOLIN, RCAN3, RNF13, PRRX1, LOX, BCL2A1, HLA-DQA1, TM4SF1, SLC40A1, SOCS1, SNX20, RBM39, DOCK8, PPAN, PLVAP, CXCL11, CALM3, MS4A1, CALD1, LAMP3, TPM2, NFIB, KHDRBS1, KRI1, THBS2, KRT14, SLC39A8, SIPA1, PSAP, BCL11A, SP3, OS9, GOLM1, TNC, OGA, RNF125, RNF44, TESPA1, GM2A, PRKCH, TARS1, PKD2, PTGDS, SLC31A1, RASGRP2, LIME1, AIP, HTRA4, MOGS, SEL1L3, FBLN1, SRGN, DEPP1, SLFN5, SIRPB2, PITPNA, ATP11B, C3, TIMP2, NNMT, SOD2, ACP5, PCOLCE, PSIP1, SBNO2, PI4KA, IGFBP5, SKAP1, TNRC6B, CXCL14, ANXA2, ACOT7, TKT, FBP1, ADGRE2, EIF1, IL17RA, SGK1, CD163, PTAFR, CD14, S100A10, PREX1, LTBP4, NR3C2, CSTA, CYC1, GZMM, EGR2, GLA, BUB3, SNRPA, ZNF641, THEMIS2, STING1, NR2F2, DIO2, CAVIN1, TBC1D10C, IFNAR2, LITAF, CXCL10, C1S, KLRC4, HERC4, NSD3, LCP1, TREM1, CRTC3, PRSS23, CHMP7, SPATA13, LEF1, CA12, BIN1, HLA-DOA, LAMC1, IVL, PRPF38B, ITGA7, TES, STK17A, SOD3, ANKRD36C, PERP, MYH9, APOE, LY6E, OSCAR, KLRG1, FXYD5, ADAMDEC1, NCEH1, LEPROTL1, NHERF2, IER5, DCN, ID2, ACTB, CTSL, NR2C2, WARS1, MT2A, OFD1, PYCR2, RBL2, FSCN1, ATOSA, S100A7, JAK3, ATP5PD, ZCCHC7, KRT15, TBX2, CSF2RA, MS4A6A, MMP12, STK4, UCP2, GSTO1, SLIT3, TACR1, MARCKSL1, MMP2, GIMAP8, ICAM3, JCHAIN, CD93, SLC2A4RG, STK17B, GNAI2, NCF2, AP2A2, MAPKAPK2, BPTF, FABP5, ITGAL, SRC, PCNX2, KYNU, MFAP5, PRPF8, FTL, IFI30, CRIM1, IL1RN, MYOF, SMCO4, BCL9L, RGS19, ERO1A, SPP1, NCOR2, CTSS, CLEC2D, HMGB1, CELF2, PNRC1, ATXN7, MEGF6, SMAD3, KAT6A, EGLN3, SPRR2A, ALDH2, STAB1, GPRIN3, RAMP3, NUMB, TGFB1, MAPK8IP3, TMC8, TSPAN7, ESAM, CYB5R3, BTN3A1, NUP160, RIN3, PLA2G2A, TLR8, TMEM204, CPVL, PPP2R5C, H1-3, SPRR2G, SRRM2, XPO6, SELENOP, PGD, PPP3CB, TYMP, ATP6V1A, PPP6R1, DEF6, CCN2, PSPC1, ENTPD4, SECISBP2, NUMA1, NOP53, PPARGC1B, ESYT2, SRSF5, CIMAP1B, ILF3, ASAH1, TNRC6C, ARPC5, HTRA1, APOC1, APCDD1, SLC38A5, JUP, S100A11, ZC3HAV1, PRMT2, TSEN54, FUBP1, RILPL2, RBM12, WDR1, ARHGAP18, GPR132, RAPGEF6, C16orf54, IKZF3, OGT, CTSD, HSD11B1, SLC3A2, PLD4, LCK, SF1, SSH2, MMP14, CARMIL2, DCK, TNXB, RBM5, EEF1B2, DDX39B, ACAP1, RBM42, S100A14, CD37, GLS, CEBPA, LIMD2, CAPN2, TOMM7, H2BC3, CCNL1, DIDO1, CHST11, APOBEC3A, P2RY8, WDR82, ITGAV, OLR1, DDX6, SFSWAP, C1R, ERP29, DOCK11, VAMP5, ODC1, LIMS2, SELPLG, ABCA8, PRRC2B, INHBA, BRD2, CLEC3B, WDFY4, NRP1, ITGB5, LBR, LAPTM5, KMT2A, ECSCR, POM121, H2BC13, TSPO, ARHGEF10L, TSPAN32, RUNX1, BTN3A2, PIP4K2A, PLXDC2, GTF3C6, OLFML2B, COTL1, GAS7, CPNE1, SERF2, SIGLEC10, C1QA, CORO1C, ADIRF, KRT1, ALDH3B1, LTB, FKBP1A, IL18R1, GABARAP, PECAM1, PILRB, LYZ, GPSM3, S1PR1, PCM1, MSR1, IGSF6, ANGPTL2, IL6ST, RALA, ETS1, H3C11, DRAM1, COX5B, LBH, LCE3D, BCAM, TCIRG1, NFATC3, RAB20, H2BC5, GNG5, IL3RA, ZFP36L2, PLD3, NOL4L, VPS13B, RASSF2, ADAMTS4, TRAF3IP3, PTPN1, ZZEF1, RCN3, CXCR4, UAP1L1, DAB2, KRT10, PRXL2A, ZMYM2, CCR1, P4HB, ADGRG5, CFH, SLC27A3, CD52, CCL5, SNED1, PDGFRB, N4BP2L2, QSOX1, PYGO2, MPEG1, COL1A1, TPP2, SMARCA2, RNF216, SON, TSPYL2, RNF149, SELE, VTI1A, PRKD2, BCAT1, INPP4A, PSTPIP1, TNS3, PABPC1, FGD3, DDRGK1, HEG1, JAML, AHNAK, TXNDC5, LSM7, VWF, PODN, CHST12, NPEPL1, UTRN, RIPOR2, CDKN1A, AQP1, MIER1, ATP6V0B, ATP13A1, SUPT5H, KCNA3, C2, VAMP2, TFRC, MMP9, PTGDR, ANKHD1, TRAF5, SHANK3, SLC30A1, RBM47, MCAM, ANP32B, MGAT1, DSP, FLT3LG, AGER, WDR6, RGS5, KRT2, CDC42SE2, FCGR3A, SIGIRR, CCAR1, CFD, BGN, ITGAM, H2AC11, TAGLN, FYN, MT1H, CD63, BHLHE41, SEMA3C, CD27, PI15, LILRB2, TRIM28, TXN, SDC3, H3C10, NR1H3, GGA2, ESYT1, EVL, PARM1, DPT, CXCL16, ATP6V1B2, DDX17, S100A9, BICC1, APBB1IP, GIMAP5, SLC39A11, C11orf21, DYNLL2, SORT1, SFI1, ITGB2, ARHGAP4, LGALS3BP, CHD2, VAT1, CCL19, TRAF4, CNFN, FCGR2B, CERCAM, VPS13C, NOTCH3, ZNF266, FILIP1L, LIPA, ELOVL5, STK10, EOMES, ARHGEF6, CD248, ABCA7, MAML1, FRMD6, ZNF101, CRIP2, PFDN5, SF3A1, CRABP2, F13A1, NDST1, COL5A1, PPP1R12A, STK38, ELL2, CXCR3, CTHRC1, MFGE8, VCAM1, ADD1, S100A8, SAMD3, RAB37, H1-10, IKZF1, CCL17, TMC6, MFAP4, CALML5, PDS5A, CD247, CD3D, MMP1, NES, PIK3CD, NUP210, CD274, LRPAP1, LCP2, TCN2, LDLRAP1, FCGRT, MDM4, SERPINE2, SYNE1, VAMP8, G3BP2, ATXN7L3B, PNISR, CD96, LNPEP, GNAS, ZNF276, CDSN, ARHGEF1, NHERF1, CTSZ, A2M, SEPTIN9, AURKAIP1, BCLAF1, CLEC14A, ST6GALNAC6, DENND4B, CD40LG, TUBA4A, FKBP10, ST8SIA1, STAG1, NIBAN2, EVPL, CDH5, SLC35H1, MTERF4, ORMDL1, TRIM29, G6PD, TRIM14, SYMPK, G0S2, CLNK, AP5B1, MYD88, EPC2, NFATC2, PSD4, KLRC3, PGGHG, KLRK1, DNM2, RNF4, DYRK2, GAS1, SLFN12L, ARLN, GPR65, TAF15, USP34, PRAM1, VCAN, MACF1, SLAMF7, FPR3, C11orf96, CTSW, TALDO1, HNRNPUL2, SUN2, UBA52, COL4A1, WIPF1, PARP15, FCMR, SLC39A14, CLDN23, ARL6IP4, TRAT1, PHC3, CCN5, PMP22, BIN2, SRSF2, SRSF1, COXFA4L3, VPS37C, SORL1, RABGAP1L, SPOCK2, GIMAP7, CRACR2A, CCNL2, MGAT5, CHKB, SLC31A2, HDAC7, CD68, LRRC15, HK2, PDXK, SDC4, PIK3AP1, ATP8B2, FBLN2, PTGIS, CORO1A, CCDC80, RABGGTB, PLTP, ZNF740, COL6A2, AKT3, CHIT1, COL16A1, PSENEN, TPSB2, DCAF15, RASA2, TBC1D1, SULF1, VSIG4, THY1, ANKRD13D, DNASE1L3, CSK, GRN, NAMPT, FTH1, CD3E, SDCBP, MAF, CPXM1, CEP85L, KCTD12, CBFA2T3, MAPK14, S100PBP, LIMK2, PDE7A, AKAP8L, IGF2R, RHOF, UBD, GBP5, CYP27A1, AKT1S1, PLCG1, PHF19, APLP2, ICAM2, FN1, CD3G, ARHGAP25, FYB1, IFNGR2, FBN1, ADAMTS2, PAG1, INPP5D, HERPUD1, EID1, LILRB5, CXCL9, SLC7A6, PGK1, KRT6B, U2AF2, UGCG, OXA1L, C1QB, TIA1, CLEC4C, EIF4B, MT1G, GADD45G, BIRC3, CASP14, ACSL1, MT1X, ID1, GLG1, GIMAP4, GRAP2, TWIST2, FNBP1, METRNL, DSC3, ACKR1, CDC42SE1, ATP2A3, TTC39C, SF3B1, PDE3B, ATP6V0D1, FLI1, CNPY3, IFIT3, CCL22, HIP1, GNPTG, RARRES2, HCFC1, AK1, EPB41L3, SLC43A2, SCML4, CYTH4, FGR, CYFIP2, KRT5, MMP3, GJB2, ERCC5, HCLS1, IKBKB, CAPZA2, CIRBP, CD276, KIF21B, CNTRL, YWHAG, ANKRD10, FOXP1, DNAJB6, H2AZ2, SQOR, SRSF4, SAT1, SLAMF8, RAC2, LDB1, ADA, STX11, KLHDC4, SFPQ, CHI3L1, DSC2, SELL, CALU, MATR3, THBS1, AKAP9, IFI27, RNASET2, PRKX, MYL9, SPI1, LHFPL6, EML3, NFAM1, SLC38A1, SREBF1, CCDC88C, ITM2A, NAP1L4, ABCA2, COX8A, TRERF1, SATB1, GCHFR, ID4, RTN4, CCDC69, EIF3B, SAP25, LYPD3, SERPINE1, DDIT4, ARHGAP45, COL17A1, TPM1, CASP8, SCPEP1, ARF3, PKP1, SEMA4D, TRA2A, H3C4, NDUFA3, CNN3, SPARCL1, SDR39U1, ATP5IF1, UPP1, LHFPL2, PAPOLA, LUM, SMARCA5, SNX10, CCDC88B, MRNIP, EMP1, ISLR, CD34, COL15A1, CLK1, CARD8, C1QC, JAK1, CYP27B1, H2AC7, CTC1, TC2N, CST3, ACTA2, NINJ1, BCAP31, AQP3, SPN, CTSK, AEBP1, LTBP2, TAGAP, H1-5, CCL18, UBXN6, MME, HK3, PI16, COL3A1, RNF213, KMT2E, FUS, SELENOM, CASK, TRIB2, SPTBN1, SLC39A1, PTP4A3, LAT, SEPTIN6, TYROBP, CLTB, HNRNPH1, SETD2, CD44, CAPNS1, DSG1, SYNE2, DDX3X, ANKRD22, FAP, IL33, GPNMB, PRXL2B, RSAD2, CD226, S100A6, H4C4, ARHGAP9, LRP1, PILRA, CCL21, COL6A1, WBP11, PRKCB, PLXNB2, H4C5, ACSS1, NUCKS1, IGFBP6, RNF166, IL2RG, SH2D3C, ZAP70, PBXIP1, PIK3IP1, HSPG2, MXRA8, FAM107B, NIN, PABIR2, GIMAP1, KRTDAP, FCGR2A, H4C3, DPYSL3, SH3KBP1, EPAS1, TGFBR2, RNASE1, KLK7, CDKN1B, EEF1G, IL7R, FPR1, C5AR1, FBXW4, NBL1, MYO1F, TCF4, FNBP4, ECM1, TLR2, CSF1R, SLC2A3, GREM1, SLC11A1, AQP9, RERE, ARAP1, SYNRG, IFITM3, SPARC, ARHGDIB, NCF1, CCL14, ITGA4, FSTL1, H2BC9, TAPBP, PRKCSH, EIF4A2, LGMN, ABCC3, AHR, KRT16, GRK2, CCDC50, NONO, SRSF11, HNRNPA2B1, PDGFRA, CNDP2, COL6A3, ARRDC4, CD151, CCL4, GLIPR1, MARCO, CYBRD1, GNG11, KCNAB2, HSPA5, CCR7, MRC2, ANAPC16, SAFB2, GZMA, TGM2, JTB, IFITM10, F3, NIBAN3, LUC7L, TLE5, LACTB, IGFBP7, TXK, LCNL1, SPRR2D, GRB2, RBP5, COL5A2, SESN3, PLBD1, CSTB, NUPR1, SAMHD1, APOD, CTBP1, SNRNP70, RASAL3, PDZK1IP1, IGFBP4, MAN2C1, ADCY7, PLEKHO2, SGPP1, FAM117A, C17orf58, SEPTIN1, ST6GAL1, APOBR, ADCY4, CTSB, IRF8, FYRD1, DDX5, SLC20A1, GPCPD1, RASA3, ANXA6, ZFP36L1, LY9, HNRNPU, ITM2B, ATP2B1, RASSF4, MSL2, IVD, PTGES, MYLK, NPDC1, SBSN, CLSTN3, PDCD4, MYL12A, EGLN2, TACC1, IL16, EEF2, PLSCR1, ENO1, IDO1, NKTR, CYBB, MTA1, SLC16A3, EMILIN2, DENND2D, PLPP3, ICAM1, S100A2, RASGRP1, TUBGCP6, CD5, TCF7, REEP5, EIF2S3, TINAGL1, CD300E, CCND3, TMSB4X, MYO15B, ADM, TECPR1, ITK, H2AC21, CCDC91, LRCH4, CD6, IFITM2, CEBPD, PARP8, ARHGAP30, MAFB, ZRANB2, ADAMTS5, RBM25, COL1A2, TXNIP, CARD11, AGAP2, UNKL, ANKRD44, ITGAX, SPIB, RNF130, SCD, SERPINA1, STX16, PTK2, DGKA, H2BC17, TRADD, ATP6V0A1, GLUL

Column: 41591_2024_3146_MOESM5_ESM.xlsx-Lesion_core_cyto_only-gene
Genes (75): TNFRSF10B, TNFAIP3, CXCL11, CXCL14, IL27RA, CCL21, CXCL12, CCL5, TNFSF13, ILF3, TNFAIP2, IL2RB, TNFRSF9, IL15, IL3RA, ILK, CXCL13, TNFSF13B, IL18RAP, CXCL10, IL17RA, IL2RA, CCL13, IL13RA1, TNFSF10, CXCR3, IL4I1, IL10RB, CCL14, TNFSF12, TNFAIP6, ILRUN, IL33, IL15RA, CCL27, TNFRSF1A, IL12RB2, TNFRSF1B, TNFRSF18, CXCL9, CCL8, CCL4, IL6ST, IFNAR2, TNFRSF6B, TNFSF14, IL11RA, IFNAR1, CCL19, CCL18, IL21R, TNFRSF25, TNFAIP1, TNFRSF14, IL24, IL32, CXCL16, TNF, TNFRSF4, IFNG, TNFAIP8, CXCR6, IL7R, IL16, IL6R, CXCR4, IL18BP, IL4R, IFNGR2, IL1RN, CCL22, IL2RG, IL10RA, TIPE2, TNFRSF19

Column: 41591_2024_3146_MOESM5_ESM.xlsx-dermis7vs2-Higher_in_lesion_core
Genes (429): GIMAP4, TRPV2, CD274, CD3E, KLRK1, CORO1A, MSN, IL4I1, OAZ1, TRAF1, IGSF6, CLEC10A, JCHAIN, LAP3, TNFRSF1B, VAMP5, JAK3, CTSL, NR1H3, PREX1, ABI3BP, SAMHD1, SERPING1, HLA-A, CAPNS1, FYB1, MMP2, APOE, CALHM6, LIMD2, CYTH4, WDFY4, PSMB9, RHOF, PTPRE, CLEC7A, GSN, RHOA, C1S, CIRBP, LCK, CHI3L1, COTL1, CD40, CST3, GNAI2, AIF1, EVL, COL6A3, PGD, ACP5, FTL, STK10, UBD, GLUL, CELF2, SLCO2B1, RAC2, SLA, RASSF4, ARHGAP9, CCL21, SH3BGRL, SKAP1, GM2A, DOCK8, DEF6, NFKBIA, NCKAP1L, ZYX, PLEK, BIN2, M6PR, H1-4, CYRIB, CCR7, SAT1, LCP2, HLA-DRB1, GRB2, TYROBP, PTGDS, H1-10, CD52, SIPA1, IL32, FN1, IFITM2, SDCBP, CAPG, CASP8, GRAMD1A, NINJ1, COL15A1, CD68, GBP2, FBP1, ETV6, GBP5, QKI, TGM2, SLC39A8, ANXA11, WARS1, STING1, STAT1, ZFP36L1, GMFG, MPEG1, LAG3, ASAH1, GRK2, LGMN, SNX20, TMC8, MT2A, PSME1, THEMIS2, CCL19, FBN1, ARHGAP45, IFI30, ATP2A3, APOL3, S100A4, PLAAT4, TBC1D10C, TMEM176A, VAC14, RCSD1, CLEC2D, CXCR4, LRCH4, IL7R, RNF130, HNRNPA2B1, TIMP1, IL10RA, ANXA6, PLEKHO1, FCGR2A, HLA-DQA1, HERPUD1, ARPC4, ACTR3, CFLAR, MICAL1, HLA-DPB1, FKBP5, SRGN, FCGR3A, CD163, H3C4, HNRNPU, KCTD12, PLD3, SCPEP1, COL3A1, DBNL, IGFLR1, PTPRC, ADAMTS2, TACC1, GBP1, FTH1, TFRC, APOC1, TLE5, HLA-DMA, NOP53, TNS3, NUB1, PPP1R9B, CBX6, GPSM3, FCER1G, ARL6IP5, COXFA4L3, SLC15A3, B2M, CDC42SE2, HSPA8, VAV1, H4C1, CSK, DDX5, WIPF1, MMP14, CRISPLD2, IKZF3, PLTP, TLN1, UBA52, CCDC88B, ANXA5, HLA-DMB, GPNMB, JAML, EID1, SASH3, CHIT1, NNMT, SIGIRR, MOB1A, TAP1, NUPR1, C2, CLCN7, TRIM22, TNFAIP2, LGALS1, MGAT1, CD53, IDO1, MCL1, IGFBP7, TGOLN2, H1-5, CD14, GSTO1, ITGAX, LAT, GPX4, MYH9, PEA15, LYZ, SOD2, LASP1, SLAMF8, FUS, ITGB2, LAIR1, FNBP1, DEK, CD74, EEF1G, SRRM2, HLA-DPA1, LHFPL2, MLLT6, VIM, CTSK, ARPC1B, MAP4K1, ESYT2, CYBB, CD96, SERPINB9, VOPP1, MS4A6A, CALR, ZMIZ2, PFN1, H4C5, CCL18, ARID5A, ATF5, FGL2, TMSB4X, H4C3, ETS1, SEMA4D, SOCS1, IL2RG, LSP1, CD4, TCIRG1, GRN, LIPA, PNRC1, NFKB2, CSF2RB, ACAP1, CD63, ID2, TRAF3IP3, NCOR2, DDX17, RIPOR2, FXYD5, HLA-DRB5, PSAP, SAMSN1, KCNAB2, LCP1, PPP2R5C, ZNF101, SLAMF7, PTPN1, SELPLG, MYO1G, CTSC, CCL5, PSMB10, AEBP1, STK17B, ARPC2, SQSTM1, ARHGEF1, PLXND1, MMP9, SLFN5, AKNA, HCLS1, IKZF1, CTSH, PIK3CD, FERMT3, LITAF, CTSS, HLA-F, TGFBI, UCP2, CTSD, SF3B1, IGFBP5, ARAP1, MAN2B1, BRI3, RAPGEF1, IL21R, TAPBP, CLU, ACTB, APOBR, EMILIN2, CDV3, STK4, ARHGDIB, CD99, FGR, PTK2B, SULF1, CTSZ, C1QB, H4C4, SERPINA1, SMAP2, CD44, S100A6, GABARAP, TMBIM6, SPOCK2, PSTPIP1, ARHGAP4, HLA-E, SELL, HLA-DRA, GNAS, TNIP1, CPVL, GIMAP5, BIRC3, CAPZB, EMP3, GNLY, FMNL1, FAM107B, LILRB2, SPI1, LGALS2, CYBC1, SEPTIN1, EFHD2, CD81, CYBA, CXCL9, SNX10, DENND2D, CYTH1, GZMA, LAPTM5, MARCKS, C1R, EHBP1L1, PRRX1, GSTK1, CALM3, PI16, COL4A1, LTB, CRIP1, TMEM176B, IRF8, GLIPR2, FPR3, GZMB, IL2RB, CD37, RNF213, GIMAP1, ADAM19, IRF1, MOB3A, H2AC11, DRAM1, H2AC21, SERPINF1, ARPC3, LPXN, ARRB2, C3, CARD8, CD6, PTPN6, UNC93B1, SPN, GREM1, C1QC, ICAM1, MYO1F, CTSB, CD3D, ITGA4, ATP6V0B, ATP5F1E, TGFB1, SEPTIN6, ARHGAP25, NPC2, ARHGAP30, EMILIN1, RNASEK, SUN2, ADGRE5, ADA2, RNASET2, FCGR1A, CIITA

Column: 41591_2024_3146_MOESM5_ESM.xlsx-dermis7vs2-Higher_in_ulcer_bite_site
Genes (159): SPRR2G, RHOD, GRHL1, KLK7, KLK8, MMP3, S100A7, LYPD5, GFUS, EIF6, TP63, HOPX, CSTB, FABP5, RAB11A, SERPINB5, KRT80, GJA1, TGM3, ITGA3, COL7A1, ITGA6, TMEM40, ASPRV1, DMKN, CLDN1, KRT2, DSC2, LYPD3, ANXA1, SPRR2A, KRT14, TUBA4A, IVL, IL1RN, TRIM29, CNOT12, PKP1, SLC2A1, LAMC2, DSC3, FERMT1, DSC1, FLNB, DUOX1, SERPINB2, SBSN, PTGS1, CRABP2, CDSN, TACSTD2, TMEM45A, CLCA2, IFI6, HSPB1, DDR1, KRT1, ELL2, NHSL3, DSP, GRHL3, KRTDAP, MAL2, MPZL2, LAD1, PROM2, PKP3, S100A7A, PDZK1IP1, S100A14, KRT10, SULT2B1, KRT5, GSTP1, SPRR1B, SDC1, SACK1G, DEGS1, ITGB4, SPINK5, ALDH3A2, GJB2, SACK1H, CALML5, DST, SPINT2, LAMA3, GJB6, KLK10, LAMB3, IFFO2, RAB25, ABCA12, CD9, KRT16, CDH1, SPRR2D, GIPC1, FLG, PPP1R14C, LY6D, DSG3, TUBB2A, CLTB, SERPINB13, DSG1, TNS4, SLURP1, PERP, ANXA3, EPPK1, PLS3, ZNF185, CASP14, ALDH3B2, GLTP, CLDN4, KLK5, AHNAK2, PPL, CTNND1, CITED4, LGALSL, EPS8L2, CNFN, S100A8, PTPRF, S100A16, S100A9, CSTA, JUP, TGM1, KLF5, NECTIN1, KLK6, DEFB1, S100A2, COL17A1, C19orf33, EVPL, LSR, AQP3, KRT15, CRCT1, DUOXA1, PI3, CTNNBIP1, CDH3, PLA2G4F, LCE3D, ZNF750, CST6, KRT6B, NIBAN2, PCDH7, TMEM54, LTB4R, SLPI, BICD2

Column: 41591_2024_3146_MOESM5_ESM.xlsx-adj_p_0_05_FC_1_5-UP_in_lesion
Genes (76): ARHGAP45, C1QC, PSAP, FTH1, LSP1, WIPF1, VOPP1, LAP3, HLA-DRA, HLA-E, ARPC1B, LCP1, CCL5, CCL21, CTSS, CTSD, IFI30, TMSB4X, IKZF1, HLA-DPB1, CTSB, CD63, SQSTM1, SRGN, B2M, MMP9, CCL18, LAPTM5, HLA-DRB1, RAC2, C3, IL2RG, FN1, C1QB, FCER1G, IRF8, FBP1, CD74, JAK3, CYBA, GLUL, VIM, CAPG, HLA-DQA1, COTL1, LYZ, FGL2, ACTB, EMP3, RASSF4, GBP5, CHI3L1, ITGB2, NCOR2, HLA-DMB, FTL, LIMD2, MMP2, TIMP1, HLA-DRB5, CXCL9, IL32, HLA-DPA1, CTSH, GNAI2, MT2A, EFHD2, CCL19, IDO1, LTB, CORO1A, UBD, SOD2, SLAMF7, CTSZ, CST3

Column: 41591_2024_3146_MOESM5_ESM.xlsx-adj_p_0_05_FC_1_5-Up_in_ulcer
Genes (53): KRT10, IVL, PKP1, KRT1, KRT2, SPINK5, S100A8, S100A14, EVPL, AQP3, LY6D, DSP, KLK7, TUBA4A, PERP, SDC1, ASPRV1, S100A2, KRT15, SLPI, CST6, S100A16, IFI6, KRTDAP, CRABP2, DSC2, S100A7, TACSTD2, DMKN, CDSN, GLTP, TRIM29, CASP14, PKP3, KRT5, HSPB1, CLTB, KRT6B, SPRR2A, KRT14, KRT16, SBSN, CNFN, DSG1, FLG, GJB2, S100A9, CALML5, GJA1, LYPD3, JUP, FABP5, COL17A1
